Paper: PMC11719486
Source: Rummagene, which extracts columns of genes from supplementary tables. Genes are given as human symbols even where the study used another organism, and not in the table's order.

Column: ijms-26-00089.nxml-Table_1-Gene
Genes (11): AHR EBF2 LRFN5 NTRK2 PRDM6 RSPO2 SAMSN1 SLC12A5 SORCS1 TFEC TP63
